Paper: PMC10807127
Gene lists read by software from the paper's tables and supplementary files (Rummagene). Names were converted to human gene symbols, whatever the organism studied; row order is not kept.

Column: 40478_2024_1733_MOESM7_ESM.docx-4-Antibody
Genes (10): AVP, CRH, GAL, GFAP, GRHL3, KISS1, NPY, OXT, TH, TRH

Column: 40478_2024_1733_MOESM7_ESM.docx-6-Antibodies
Genes (10): AVP, CRH, GAL, GFAP, GRHL3, NES, NPY, OXT, TH, TRH
